Gene lists read by software from the paper's tables and supplementary files (Rummagene). Names were converted to human gene symbols, whatever the organism studied; row order is not kept.

Genes (80): NOSIP CCR6 HSPA8 ARHGAP15 IL32 CRIP2 RPS26 NR1D1 CTSB TXN ERN1 S100A11 CTSA TIMP1 PPA1 RPSA LGALS1 GATA3 ABRACL ALOX5AP TPT1 USP10 TNFAIP3 GSTK1 TRADD ANXA1 MDFIC PLP2 S100A4 LTB SMDT1 CITED2 TRAT1 TNFSF10 CD40LG PHLDA1 LDHB FXYD5 GIMAP7 VIM ITGB1 IL7R INPP4B GLIPR1 MAL TMEM123 S100A6 SLC40A1 S100A10 AQP3 CD4 TOB1 FOS DDIT4 LGALS3 PDE4D NSG1 ICAM2 PAG1 DPP4 RPS4Y1 TSPO TTC39C TNFRSF4 NPDC1 LMNA TNFRSF18 BAG3 RPLP0 FLT3LG ITM2B ANXA2 JUN KLRB1 RCAN3 PTGER2 CORO1B TESPA1 TNFRSF25 SELPLG
Column: jciinsight-6-153201-s116.xlsx-Sheet1-Supplemental_Table_2
Caption: Supplemental table 2

Genes (76): FXYD5 ZFP36L2 TNFAIP3 LMNA GADD45G ANXA1 SDCBP IL7R TAMALIN GPR183 SOCS3 FOS ITM2A DNAJB1 CREM GATA3 GSTK1 RGCC DUSP5 ICOS LDHB TUBB2A S1PR1 PIM1 SGK1 LEPROTL1 SLC2A3 PIK3R1 PLK3 FAM107B ITPKB NOSIP RCAN3 CD4 CD6 RHBDD2 SRGN NINJ1 SAMSN1 TMEM123 CD2 ITGB1 FLT3LG RILPL2 TNFRSF4 ARHGAP15 SARAF TCF7 CDKN1A ARID5A ZNF331 VIM MYADM FYB1 ZFP36 CSRNP1 SOCS1 PER1 DDIT4 BTG1 KLF2 RGS1 PIM3 IRS2 NR3C1 CD40LG FTH1 ARL4C CD5 CD44 PTGER4 PIK3IP1 SELENOK MAL JUNB TIMP1
Column: jciinsight-6-153201-s116.xlsx-Sheet1-Unnamed_2
Caption: Supplemental table 2

Genes (79): IL7R GIMAP7 NELL2 TESPA1 CDKN1B ACTN1 FOXP1 C12orf57 CD28 TMEM123 RPL36 CAMK4 ABLIM1 PABPC1 SESN3 CD40LG RPL30 NOSIP CD6 CD5 SAMHD1 CYLD IL6R CD27 EIF3E FYB1 SFXN1 RGS10 AP3M2 PRKCA TSHZ2 LDHB ITPKB FLT3LG SOCS3 TRABD2A NCK2 LEF1 CCR7 TCF7 IL6ST INPP4B RCAN3 ARMH1 SH3YL1 RPS8 AQP3 PASK STMN3 CD4 OXNAD1 SATB1 LAT DGKA NDFIP1 TRAF3IP3 LEPROTL1 MGAT4A LIMS1 LTB ITM2A MAL SERINC5 TRAT1 MAML2 RPS13 PIK3IP1 ICOS HSPB1 CHMP7 PIM2 SGTB SARAF CORO1B RPL32 TPT1 RPL22 RNASET2 SELL
Column: jciinsight-6-153201-s116.xlsx-Sheet1-Unnamed_4
Caption: Supplemental table 2

Genes (324): NR4A1 PSAP REPIN1 TRAF5 PHACTR1 HLA-DMA CD72 MAPK8IP3 SYPL1 CCDC50 DMXL1 BACH1 HIP1R BTK CYB561A3 CIITA DNAJC10 PEA15 NCF1 PKIG CIAO2A ITM2C ERP29 IKZF3 ST6GALNAC4 SMIM14 DDX21 CNPY3 H3-3A CTSS CXXC5 ZNF581 CAMK1D GUCD1 RBM38 BACE2 PTPRJ JUND MCM5 MARCKS PAWR CLMB FCRL1 CD82 GGA2 FCER2 ANKRD13A PPM1K GRINA CD1C IQGAP1 ALOX5 VEGFB HERPUD1 HLA-DRB5 IRF8 CD55 SNX29 SWAP70 WSB1 CD40 ARHGAP24 CD52 PDE4B CEP170 GNA12 TPD52 VPREB3 CNPPD1 LYL1 RHBDF2 TMEM154 ZCCHC7 SMARCB1 MPEG1 HSH2D FOSB SEL1L3 POLD4 TCEA1 CHD7 REL PARP15 MAP3K8 JCHAIN TOR3A RAB30 FADS3 CYBA OSBPL10 BCAS4 UBE2J1 SIPA1L3 RPS11 AFF3 SAT1 FTL DAPP1 ARHGAP17 ADAM28 SYK POU2AF1 DENND5B PELI1 AIM2 CDCA7L PRKCB PARP14 TNFRSF13C SP140 IFT57 BLK IDI1 LY86 TAMALIN PLAC8 UGCG SNN HLA-DPB1 TCF3 WASHC4 FCGR2B MBD4 HLA-DRB1 LTA4H CD83 ATP6V0B PLEKHG1 TSPAN33 UNC93B1 CXCR5 HLA-DOA HLA-DQA1 VOPP1 ATP6V0C SEMA4B ACP5 UBC CTSH SLC25A6 PIKFYVE CTSZ RHOQ PTPN6 BCL2A1 DBNL HLA-DPA1 SPINT2 NIBAN3 COBLL1 NCF4 BANK1 TMEM156 CSGALNACT1 ODC1 LAPTM5 HLA-DOB CD37 PNISR NGLY1 SKAP2 ORAI2 HLA-DQB1 MYC LY9 NPC2 FCRLA SYNGR2 EZR CD19 SETBP1 TTN POU2F2 BLNK PTPN1 RABEP2 CYBB NBPF10 SNX2 AFTPH GNG7 RASGEF1B PLEKHO1 TRAK1 PDLIM1 RUBCNL OTUD1 IRAG2 SLC2A6 AMFR SNX3 ARPC3 RIC3 KIAA0040 GPR183 MAP4K4 GDI2 MTSS1 MZB1 CD79A LAT2 ZBTB20 KDM4B RNF141 CHD9 ATP6V1F SNX9 LMBRD1 RAB11FIP1 HLA-DMB RCSD1 MAP3K1 FCMR CDKN1A TFEB OAZ1 YPEL5 SGPP1 PPP3CA GAPT JMJD1C PRDM2 USP6NL TBC1D9 PRKCE ST6GAL1 TUBB6 PIK3AP1 NFATC1 GSAP PNOC FCRL2 PLD4 CSK HVCN1 HDAC9 CPNE5 EAF2 STX7 UVRAG SAV1 SNX10 ARHGAP25 BASP1 E2F5 DNAAF2 PPP1R15A CD79B PAX5 MEF2C CD22 PHKB ADAM19 MANBA TSPAN3 WDFY4 CAPG CYRIA LSP1 FCHSD2 NBPF14 NT5C EIF1B SIGLEC10 EBF1 NFKBID CD74 PLEKHM2 MKNK2 LYN BCL11A BOD1L1 SIDT1 BACH2 FGD2 ATP2A3 RALGPS2 EEF2 MTPN APPL1 RHOB GRB2 TCF4 STRBP PMAIP1 IFNGR2 MEF2A TNFRSF13B DUSP22 RGS2 NCOA3 DDAH2 QRSL1 DRAM2 FOXP1 SP110 COTL1 PLCG2 LAMTOR5 CBFA2T3 MIS18BP1 MS4A1 ARL4A PXK CALHM6 SPI1 CD24 PARP1 FCRL3 CHPT1 SHMT2 TNFSF9 SMC6 ITSN2 TRAF4 NAPSA NRROS GRN PMEPA1 CHCHD10 CAT RIPOR1 HLA-DRA RNASET2
Column: jciinsight-6-153201-s116.xlsx-Sheet1-Unnamed_6
Caption: Supplemental table 2

Genes (313): RAB1B IFNG CD160 RAB5IF KIR2DL3 SYNE2 MVD PTGDR B4GALT1 MBP PPP1CA VASP RABGAP1L ADGRE5 RUNX3 SLAMF7 ZEB2 PTPRE GNG5 DIP2A H1-3 HOPX PTPRA H1-10 CD3E AOAH SIRT2 CDK17 TIGIT TNFRSF1B CALR GZMA STAT4 LAG3 DIAPH1 CD8B SRSF2 BTN3A2 IQGAP1 LSP1 ITGB7 ITGAL LPCAT1 SERF2 FLOT1 SSBP4 LYST ABI3 SH3KBP1 SLC15A4 CD63 CFLAR ABHD17A CISD3 MAP3K8 EOMES WIPF1 B2M PKN1 LYAR CCNH CAP1 ID2 SERTAD1 PITPNC1 PSMB10 PTP4A2 PPP2R5C PTMS POMP MYL6 SHISA5 LMAN2 CMC1 SPN INSIG1 WDR83OS APOBEC3G HLA-B CYBA CAPNS1 MYADM RNPEPL1 CST7 RALY APMAP TSEN54 C1orf21 GZMH CD8A BZW1 MAPKAPK2 UBB GNLY RAC1 TMEM109 LAMP1 RNF213 HCST METRNL CCL5 SSBP3 HSP90AA1 ADGRG1 TFDP2 CEBPB ATP2B4 DDX6 PYHIN1 KIR3DL2 NCR3 H3-3B HSPA5 FGFBP2 AKNA GUK1 ARHGAP9 XCL2 SYTL3 MRPL10 AGTRAP IER5L KLF3 ZBTB38 SERPINB6 RAB27A EFHD2 AKIRIN2 PLAAT3 C12orf75 MAFF HLA-A STOM NHERF1 PLAC8 LITAF ATG2A IFITM1 MYO1F CLIC1 ARPC2 HLA-E KLRD1 CD99 DHRS7 JAZF1 BIN2 BSG PRF1 FKBP11 CTSW CD3D PTPN7 PRMT2 UBE2E3 SIPA1 ARIH2 FGR GSTP1 NFATC3 PTPRC IFITM2 PLEK RASAL3 SH2D2A TBX21 PSMB9 MYL12A IRF1 ARPC5L RBM8A RNF125 MXRA7 MXD4 MAPRE2 AUTS2 PRELID1 HLA-C MIDN KLRF1 NELFCD SLA2 CLEC2B SH3BP1 RAP1B PRKCH CD7 RASSF1 TMA7 TSPAN32 ARRB2 FBXW5 SASH3 ACTB TGFB1 CD244 SUB1 VAV3 SERTAD3 GYG1 PSME1 PIP4K2A S1PR5 CAPN2 CD300A TGFBR3 FLNA NUCB2 PAXX HMGB2 SH3BGRL3 ELOB SRP14 ATP8A1 IFITM3 PLAAT4 FCGR3A VAMP8 MATK MYBL1 ARF6 MYO1G ADAM8 CLIC3 PIK3R1 ITGB2 SRGN H1-4 CALM1 GLCCI1 GNAI2 BHLHE40 PRKACB CBX4 KLRB1 MYL12B GZMB CD3G FCRL6 SCAND1 SAMD3 CCL3 FYN PTPN22 DGKZ CYRIB SKAP1 PXN CDK2AP2 IGF2R G6PD LCK TTC38 ANXA6 PPP3CC STK10 LLGL2 DNAJB6 RHOA GZMM ZBTB1 CBLB IL2RB DOK2 MT2A MAPK1 IL32 COL6A2 DNAJC1 IDH2 CEMIP2 H1-2 RAB37 PDIA3 KLRG1 CTSC DBI LCP1 TUBA4A CFL1 PECAM1 ZAP70 DUSP2 RNF166 TOX CHST12 SPON2 RAB29 MSN CD247 WDR1 SYNE1 NDUFB7 PFN1 PPP1R18 TLN1 VAMP5 CCL4 ACTN4 GNG2 NKG7 S100A6 ITPRIP TPM3 UBE2S HCLS1 SUN2 GABARAPL1 CD81 FOSL2 ENC1 TPST2 SYAP1
Column: jciinsight-6-153201-s116.xlsx-Sheet1-Unnamed_8
Caption: Supplemental table 2

Genes (132): AKNA GADD45A LEPROTL1 ARL4C HNRNPLL ZFP36 H3-3B SLC38A2 CXCR3 SIPA1 CD3E IER5L GUK1 LITAF RGCC IL21R HSPE1 LDHA H4C3 JUNB TENT5C TSPYL2 MYADM MED15 GABARAPL1 TNFSF9 ATP8A1 PARP8 GZMA ZFP36L2 SRRT IL10RA GADD45B KPNA2 PGRMC2 SAMD3 SURF4 CCNH CD7 EIF1 ZNF331 P2RY8 CREM CXCR4 SRSF2 YBX3 DUSP1 SYNE1 IER2 CD8B ARAP2 TGFB1 RGS1 CTSW HCST DNAJB1 GZMM CLEC2B JMJD6 CSRNP1 CBX4 SRSF7 MT2A CCL5 IL2RB ZEB2 FYN TUBB2A BTG1 NKG7 CITED2 H2AX WIPF1 DUSP2 LYAR CBLB ARHGAP26 NR4A3 ATG2A UBE2S KLRG1 MATK STK17A HSPA5 MAFF ENC1 EOMES TPST2 PPP2R5C SLC7A5 PIK3R1 LYST TIPARP NR4A2 MIDN ID2 NUCB2 CMC1 AOAH SRGN CD81 CHMP1B NELL2 RNF125 METRNL CALM1 GLCCI1 ZC3H12A SERTAD1 PRKCH B3GNT2 CEBPB SH2D1A C12orf75 SELENOK CST7 CCL4 JUN HSP90AA1 GZMK APMAP XCL2 TBX21 TUBA4A ANTKMT IFRD1 TUBB4B CD8A RUNX3 PITPNC1 CDK17 MCL1
Column: jciinsight-6-153201-s116.xlsx-Sheet1-Unnamed_10
Caption: Supplemental table 2

Genes (41): JUNB TNFAIP3 TSPYL2 NPDC1 CD8A RGS10 RGCC IL7R ID2 ANTKMT C12orf57 GADD45B CITED2 ZNF683 LDLRAP1 TUBA1A GZMK FOS CD8B NR4A2 CCL5 DNAJB1 GYPC NOSIP LYAR FOSB JUN NELL2 CTSA DUSP2 NUCB2 ZFP36 LEF1 LEPROTL1 YBX3 CD7 CD27 TCF7 LSR ZFP36L2 CTSW
Column: jciinsight-6-153201-s116.xlsx-Sheet1-Unnamed_12
Caption: Supplemental table 2

Genes (263): UCP2 PKIG POLD4 CD53 HLA-DOA FCRL1 CHCHD10 BASP1 SCPEP1 ARHGAP24 TLE1 EIF2AK3 CD24 MTSS1 TTN COCH HLA-DRB5 ARPC3 DBNL ITSN2 PPP1R14A NFKB2 BAIAP3 EBF1 RNASET2 ANXA4 RHOB TRAF4 H3-3A LYL1 CMTM6 NAPSA CD74 SMAP2 PWP1 GAPT BLK LYN HLA-DOB CALHM6 CD19 SNX3 CIAO2A TRAK1 CLIC4 SP140 LHPP NCF1 IFT57 PARVB CD37 CHPT1 BCAS4 CD52 AFTPH CD79A SPINT2 IRF5 PAX5 TMEM154 MAPK8IP3 HLA-DRA RPLP1 LY86 LARGE2 TKT WDFY4 LTA4H CYBA RPS20 HLA-DRB1 MIS18BP1 HIP1R MKNK2 CIITA LYPLAL1 TCF4 SWAP70 LMBRD1 TNFRSF13C POU2AF1 RUBCNL PDLIM1 LY9 TAGLN2 CTSZ NEK6 NAP1L1 SEMA4B UNC93B1 SPI1 MAP4K4 PRKCB SHMT2 BTK SNN HSH2D STRBP HIPK2 BCL2A1 MTPN EEF1B2 DRAM2 NBPF14 SKAP2 NT5C TAMALIN RELB CD79B AFF3 RPL13A RAB11FIP1 CD82 PLEK FTL CAMK1D CNPY3 IFNGR2 MARCKS VPREB3 NIBAN3 ALOX5 TCEA1 TP53INP1 JCHAIN PRDM2 CTSH NCOA3 AMFR KYNU TSPAN3 GNG7 SINHCAF UQCRH CTSS ORAI2 EEF2 FGD2 TCF3 NCF4 DUSP22 ANKRD13A TOR3A CCDC50 HHEX PNISR SLC25A6 UVRAG MEF2C DDAH2 PNOC DAPP1 SCIMP PEA15 SMIM14 ADK PIKFYVE UBE2J1 MEF2A RALGPS2 UBE2I AIM2 HLA-DQB1 WASHC4 FCMR OAZ1 BCL11A CD80 MS4A1 TSPAN33 NFKBID ODC1 MZB1 LSP1 HLA-DMA CYB561A3 FCGR2B RHOQ PELI1 IRF8 RPS11 MAP3K8 REL FCHSD2 RASGRP2 ATP2B1 CHD7 GGA2 SYPL1 MCM5 PLCG2 HVCN1 USP6NL ZFP36L1 LAT2 SEL1L3 COBLL1 FCER2 CD22 CPNE5 MAP3K1 CYBB SH2B2 CRIP2 COTL1 PPIA HLA-DMB BACH1 RAB31 ACP5 SNX22 GUCD1 VEGFB SP110 CYRIA PLP2 HLA-DPA1 DNAJC10 LONRF1 FCRLA RHBDF2 POU2F2 CXCR5 LAPTM5 PRDM4 CXXC5 OSBPL10 RIPOR1 ADAM28 HLA-DPB1 PPP1R15A SNX2 TFEB LTB PARP1 CLASRP CAPG MARCKSL1 PTPN6 CSNK1G3 EZR GSN TMEM156 SYNGR2 TXNDC5 SMAGP BLNK HLA-DQA1 SMARCB1 CRIP1 CD83 CD40 ZNF581 SLC2A6 TNFRSF13B SYK CLIC1 TESC CD70 BANK1 HERPUD1 ARID5B IRAG2
Column: jciinsight-6-153201-s116.xlsx-Sheet1-Unnamed_14
Caption: Supplemental table 2

Genes (209): RNF213 ITGAM TUBA1B MRPL10 ZBP1 DBI LLGL2 CEBPB CYBA IER5L GTF3C1 PRKCH TBX21 GSTP1 SSBP3 GZMA ATP2B4 ZEB2 B2M BIN2 SCP2 SYTL3 PTP4A2 BSG DOK2 MSN PXN BHLHE40 PPP1CA CD247 CAP1 PATL2 SERTAD3 ACTB ARPC2 ABHD17A SERTAD1 PFN1 SSBP4 PTPRJ GZMH DIP2A FCGR3A YWHAQ NHERF1 TGFB1 C12orf75 HCST CD8B CCNH EFHD2 ITGB1 APOBEC3G PRMT2 SH3BGRL3 KCNAB2 RUNX3 PPP1R18 ENC1 RAC1 CLEC2B ID2 PYHIN1 CCL4 LDHA SAMD3 MYL12A METRNL ZBTB38 MYBL1 ITGAL SELPLG ZAP70 PTPRE PPP3CC DIAPH1 CD2 IQGAP2 GUK1 HOPX DSTN PPP2R5C HLA-B MYO1F PLAAT4 GNG2 ARL4C ARPC5L CST7 CLIC1 FLNA LTBP4 PLEK SRRT CD52 ACTN4 TFDP2 AKNA LYAR ADRB2 SH2D2A NDUFB7 CD3G MYL6 SRGN LCP1 SUN2 CALM1 MATK LGALS1 PTPN4 LSP1 KLRG1 TSEN54 ARRB2 TNFRSF1B MXRA7 KLF3 CTSW ZYX IGF2R RAB5IF POMP TSPAN32 AOAH MAP3K8 IFITM1 SRSF2 SLC75A1 NKG7 ADGRG1 CD81 RORA CD3E FOSL2 COL6A2 DNAJB6 DNAJC1 CTSC GZMB TGFBR3 DHRS7 S100A4 PTPRC ORAI1 PRSS23 CD99 APMAP CHST12 ZBTB7A AGTRAP CD63 TUBA4A TTC38 ITGB2 CCDC88C FYN TPST2 ITGB7 GBP5 ANXA1 MT2A S100A10 RASAL3 CCL5 SYNE1 IDH2 GAPDH DGKZ MIDN HLA-A JMJD6 MYO1G SPON2 PAXX ZNF683 IFITM2 CD8A NFATC2 RASSF1 SYNE2 SPN S100A6 SLA2 CFL1 MYL12B CAPNS1 HLA-C RNF166 AUTS2 CDK17 GNLY MMP24OS GZMM MXD4 CALR AHNAK FCRL6 RAP1B LITAF CD3D IL32 PRF1 C1orf21 KLRD1 LCK FGFBP2 S1PR5 CD320
Column: jciinsight-6-153201-s116.xlsx-Sheet1-Unnamed_16
Caption: Supplemental table 2

Genes (289): PLD4 MANBA SYPL1 PHACTR1 GNG7 MTSS1 CCR7 AP3S1 PIKFYVE SNX9 SNX2 CD40 AREG EZR CYB561A3 RPS23 IFNGR2 CXXC5 NCOA3 PRR7 WASHC4 MEF2C GGNBP2 PEA15 CD19 KLF10 CD22 SNX3 SYK BCL3 HLA-DQA1 POU2AF1 CTSH SYNGR2 ZNF331 PDLIM1 ARHGAP17 ALOX5 ATP6V0D1 ST6GALNAC4 ATP2B1 TRAK1 ITSN2 RUBCNL PLEKHM2 CHPT1 FADS3 REL CD74 SPIB ICAM1 LMBRD1 MZB1 PMEPA1 PRXL2C MARCKS CTSS KRAS MAP3K8 MAP3K1 RCN2 CXCR5 UVRAG PAWR EEF1B2 ANKRD13A HLA-DRB5 ATP6V1F NCF1 GNA12 WBP11 BANK1 IRF8 NR4A1 AMFR CD82 TRAF3 FOXP1 CAMK1D SMARCB1 EIF1B FTL BACH1 GGA2 MS4A1 ATP6V0C UBC PRKCB LAPTM5 CD55 CTSZ HIF1A SAT1 EMP3 NRROS RHOB TNFRSF13B SEMA4B SPI1 RBM38 GRN POLD4 TSPAN3 HIP1R RPS11 CNPY3 SINHCAF NFKBID MIDN MKNK2 NR4A3 APPL1 HLA-DRA RRAS2 KDM4B CIITA RHOH SWAP70 VEGFB KDM6B RIC3 COBLL1 CD24 TAGAP PDE4B IFT57 JUND SQSTM1 HERPUD1 SIPA1L3 UBALD2 H1-4 GNA13 WDFY4 TRAF4 EPN1 BLK TAMALIN BACH2 HVCN1 DNAAF2 RAB11FIP1 TCF4 GRB2 RASGEF1B PLEKHG1 PAX5 PIP4P1 CD37 LAMTOR5 FYTTD1 FCGR2B SEMA7A MOB3A NFKB1 NR4A2 FCRL1 BCL2A1 ADAM28 ETV6 POLR1F CD79B TOR3A CHCHD10 HSH2D MAPK8IP3 NUAK2 ACP5 CMTM6 RARA OSBPL10 HLA-DMB ARHGAP25 RAB21 CALHM6 PPP3CA PPIF CD83 SECISBP2L PTP4A1 MT-ATP8 VPS37B SH2B3 ERGIC1 CD79A UBE2I CYRIA STRBP RPL13A PIM2 ODC1 CAPG RPL9 GPR183 TSPAN33 PRDM4 NFKB2 NXT1 NAPSA PTPN1 HLA-DMA EBF1 NCF4 PTMA MYC DDX21 ZFP36L1 BCL11A LY86 DUSP22 E2F5 HLA-DPA1 SP140 RNASET2 FCHSD2 CYBB CD70 SLC25A6 VPREB3 CHD7 SMIM14 BCAS4 AFF3 JCHAIN SNN IDI1 PPFIBP2 PKIG PARP14 NPC2 SPINT2 ARL4A ZBTB24 RPS5 BIRC3 CNPPD1 TNFSF9 NBPF14 LY9 BCL2L11 MCM5 CDKN1A RIPOR1 ZBTB20 HLA-DRB1 NGLY1 ITM2C HLA-DQB1 CSGALNACT1 IRF2BP2 RELB RGS2 ANKRD33B LONRF1 NAMPT YWHAH PRDM2 RAB30 TCEA1 VOPP1 NIBAN3 RALGPS2 LDLRAD4 JMJD1C POU2F2 TAGLN2 LYN CKAP4 ORAI2 ARHGAP24 PIM3 TNFRSF13C EEF2 RHOG PLCG2 HLA-DPB1 CCDC50 PWP1 ARRDC2 NFKBIE NR1H2 BASP1 FCRLA HSP90AB1 SEL1L3 BCL2 RPS8 RHBDF2 PELI1
Column: jciinsight-6-153201-s116.xlsx-Sheet1-Unnamed_18
Caption: Supplemental table 2

Genes (140): IVNS1ABP SLC4A10 SESN1 TNFAIP3 BTG1 CASP1 PARP8 LCP1 PIM1 GADD45B FOS KLRB1 DUSP2 CCDC107 NCR3 ID2 SATB1 PRF1 IL7R MAFF CITED2 PHACTR2 CD69 PMAIP1 SYTL2 LDHA FOSB PIP4K2A KLRG1 HSPA5 IFNGR1 AUTS2 RPS6KA3 IL32 ZFP36L1 S100A4 UBE2S MATK YWHAQ ZFP36L2 PRDM1 STOM LGALS3 FURIN ADRB2 SLC7A5 CD8A TOB1 RORA CST7 GZMK PNP INTS6 GZMA ALOX5AP PDE4D ODF2L DUSP1 SRSF3 SH2D2A IL18RAP LST1 CTSC CTSW TMIGD2 NFKBIZ CCR6 ZC3H12A MAPKAPK2 S1PR5 TGFB1 CD247 PFKFB3 NR1D1 TC2N GPR65 CD7 CXCR4 BHLHE40 PER1 PDCD4 P4HB MYBL1 S100A6 SPOCK2 NKG7 HOPX SPTY2D1 FOSL2 FKBP11 HCST LTK TNFRSF25 RAB18 ARL4C RBL2 CD81 BRD2 NFKBIA JAML VSIR SRSF7 LYAR LAG3 GATA3 PHLDA1 ZBTB16 XBP1 RARA EFHD2 ERN1 TNF NRIP1 CTSA MAF PLCB1 NINJ1 GLRX GYG1 ZFP36 CDC42EP3 CERK GZMM GTF3C1 AQP3 DPP4 MGAT4A KDSR WHRN APOL3 RHOF CEBPD IER5 DNAJA1 COL6A2 GBP5 PRNP PAXX DDIT4 ATF7IP2
Column: jciinsight-6-153201-s116.xlsx-Sheet1-Unnamed_20
Caption: Supplemental table 2

Genes (357): CLIC1 LNPEP OSBPL5 FERMT3 DOK2 IGF2R RABAC1 AOAH MCTP2 TXNIP PLAC8 ATP5MC3 CD3E CTSW TPST2 BUB3 CEP78 NFATC3 CYBA DYNLL1 GNPTAB VSIR ARL6IP5 TRAPPC1 ADGRG1 S100A6 TADA3 APBB1IP CCL4 TBX21 FOSL2 PSMB10 VASP CAP1 HLA-B ATP6V0E1 SCP2 BSG GNG5 LITAF RAP2A SLC15A4 CD8B FCGR3A PIP4K2A TCIRG1 RASSF1 TIGIT SERPINB6 ITGB2 ACTB GZMA NDUFB2 KIR2DL3 ITGAM TPI1 ZBP1 SYNE2 IL2RB ZYX IFITM3 CYTH4 PTPRC SYTL3 CD3D MIEN1 ACTG1 ELOB RPS4Y1 PTPRE CPD ABHD17A CORO1A ADRB2 IL32 RAB29 KLRD1 PRF1 ARHGAP9 CX3CR1 KIR3DL1 PGAM1 ZNF683 TFDP2 RUNX3 PAXX AHNAK CTSC B2M HMGN3 SUN2 PPP1CA MXRA7 FMNL1 LCK PTP4A2 RPS6KA1 ARPC5L BLOC1S1 TUBA1B STARD3NL CAST SH2D2A ATP5MK OPTN ACTR3 PTGDR GAPDH SERPINB1 CD53 PXN ITGB1 PLEK VPS26B ANXA6 TMED9 DYNC1H1 MYL12A JAZF1 GIMAP7 ASCL2 IER5L TPM3 MYBL1 NCR3 TAP1 TBCB ANXA1 C12orf75 DIAPH1 H1-4 EFHD2 PTPN4 AKNA COX5A CAPN2 MAPK1 SLA2 DDOST PSMB9 POLR2L AGTRAP MAPRE2 MAD2L2 C11orf21 PTPN22 PTPRA ACTN4 ANXA5 GZMB GZMM NDUFA12 GZMH PDIA3 PPP3CC S1PR5 MGAT1 TLN1 CHST12 SYTL2 STOM IFNG CD300A MYL12B PFN1 ORAI1 CD244 MYL6 WDR1 KLRG1 CD247 RAB1B FLOT1 PRSS23 FGR KIR3DL2 ZBTB7A DBI CALM1 NKG7 NDUFB7 SKAP1 MYO1G LSP1 GNLY CLEC2B TGFB1 ID2 CD3G TES AKT1 ZEB2 ITGA4 KLF3 KLRC3 FGFBP2 SAMD3 BIN2 CD63 SLC75A1 TMEM50A CYFIP2 LCP2 RAC2 IDH2 CDC42EP3 ANXA2 IFI6 VAMP8 CD81 ABI3 CD52 LYAR C1orf21 SHISA5 RNF213 SSBP3 G6PD MYO1F LLGL2 MATK LGALS3 COL6A2 GNB2 CISD3 CRIP1 IFITM2 SERTAD3 MRPS6 LMAN2 PYHIN1 GTF3C1 SELPLG CCDC88C LPCAT1 IQGAP2 SH3BGRL3 CYB561D2 IKZF2 TYROBP HLA-C FBXW5 PSME1 CD7 ARPC5 LCP1 RAC1 HNRNPF CEBPB STK10 PTPN12 PTPN18 GIMAP4 PSMB8 UBE2L6 TMSB4X KLRF1 SASH3 CD8A FCRL6 EMP3 SLAMF7 TTC38 FLNA LGALS1 IFITM1 TMEM9B XBP1 CASP4 GNG2 TSC22D4 AUTS2 GUK1 NHERF1 DGKZ CALR GNAI2 DNAJC1 UCP2 MBP GK5 CARD16 PSMA7 ZBTB38 RAP1B PSME2 DSTN CD320 CST7 PLAAT4 SPN FBXL6 CD99 LAG3 HCST UPP1 TSEN54 RAB37 ADAM8 TMEM59 CYRIB MRPL10 BHLHE40 ARL4C OSTF1 SRGN APOBEC3G ATP2B4 RAB5IF S100A11 ARF6 HOPX ARPC2 METRNL PSMA5 KLRC2 POLR2G LY6E TSPAN32 CDK2AP2 PRELID1 CFL1 RALY PPP2R5C PTGER2 CFLAR CCL5 SSBP4 RASAL3 SYNE1 TGFBR3 SELL CCND3 YWHAQ S100A10 SPON2 GSTP1 S100A4 PTMS PPP1R18 MSN ITGAL DHRS7 GPR65 GLIPR2 ZAP70 TSPO LRRFIP1 CAPNS1 WDR83OS ADRM1 PATL2 APMAP POMP PLAAT3 CLIC3 ITGB7
Column: jciinsight-6-153201-s116.xlsx-Sheet1-Unnamed_22
Caption: Supplemental table 2

Paper: PMC8783687 (part 1 of 2)
